Source: Rummagene, which extracts columns of genes from supplementary tables. Genes are given as human symbols even where the study used another organism, and not in the table's order.

Genes (2168): UTP14A, LMO1, GLT1D1, TERT, PTER, PTCHD1, GASK1B, RNF144B, FOXJ1, DNASE1L2, HOXD1, HBD, POLR1A, SULF1, SPEF2, KCNS2, FBN1, FLVCR2, SPDYE21, AGA, TNFRSF11B, GAD2, ADGRB1, PKMYT1, FST, OSR1, TPI1, EPHA3, PRDM12, EXOSC4, ANK3, ZNF804A, SPATS1, STRIP2, CDH18, RAD51D, BCL2, EDARADD, MRTO4, ARHGEF35, NT5DC3, TMEM156, SLC12A2, CALCRL, MVD, HOXA3, SHROOM1, DPT, MYO16, CNDP2, MAGED4B, PALM2AKAP2, CAV1, FSCN3, ALDH1A2, CCNB3, HCN3, PTPRD, LXN, SERINC2, HAS3, SRSF1, PNMA2, THBS2, PLA2G7, CDH15, LEF1, DSCC1, RFX4, DDX49, ARPC4, PCDHGB6, KIAA1755, ABCA4, ANGPTL1, EMILIN3, URAD, TOX3, MPHOSPH6, DENND2B, SRRT, ENPP2, OLFML2B, WDR35, CFAP184, PLCD4, SLC22A23, NAGPA, CYP7B1, FDX1, TSGA10IP, PPM1L, DPF1, PPP3CA, MPC1, UBASH3B, CASP4, EMILIN1, LRRN2, MALL, TMEM176B, ZMAT4, NEUROG3, RABIF, CYP27B1, NHLH1, B3GAT1, GAS2, SLC26A9, H2AZ1, PLSCR5, NOS1, THRB, OLFM1, MAP6D1, PWP2, PCDH12, ITIH3, GALNT14, ATP10D, MAEA, FAIM, WNT3A, PLEKHG1, PCDHA4, PRR5L, ETV4, DNMT1, H4C8, PTPN7, STK32B, COL27A1, WNT7B, C6orf47, TNFAIP6, FAT3, LAMA4, FBLN7, DGCR2, NREP, FBLL1, DHX9, GAREM2, GAREM1, ITGA7, WDR4, CPLX2, NOP2, EVA1A, TACC2, HCAR1, TCEAL5, B4GALNT4, OPCML, ARHGAP6, EFCAB12, CENPF, TMEM179, BARX1, CBX8, DUSP4, GAS1, MTHFD1, TCF19, HS3ST2, ASIC2, SRPX2, CNKSR2, PDE12, TIPIN, FGF8, PTGER4, HLF, WDR90, FOSB, DACH1, EYA1, HES7, LRRC17, PPP1R3G, PAPPA2, CDK5R1, CHRNB2, OR2AG2, EXO5, RIPPLY1, POSTN, TCF15, ALCAM, CHRM3, PLEKHG2, CHST1, ST8SIA1, RAB9B, CENPW, GSTM3, SLC35F1, MYO5C, GRIA1, RTN1, TENM2, BAALC, GARIN1B, BOC, ACTG2, TM6SF2, CENPS, UCP3, CLXN, FAM217B, COXFA4L2, CBX4, NRIP2, KIF5C, SETMAR, TFF3, NAP1L5, DNAAF5, PHF23, TLL1, NKAIN4, CNBD2, TSPOAP1, SST, HDAC9, EBF1, MMRN1, PTGES3L, PIEZO2, SFMBT2, HOMER1, EBF2, NDP, XIRP2, TBX22, VASH2, LHX9, HOXB5, CCDC167, ADAM12, CEP15, LRP8, TTC29, SERTAD4, FHOD1, TOP3B, MYD88, HMGCS1, FAM184A, DPYD, COMP, BMP5, CCND1, GCSH, TOX, MAGEL2, TRMT61A, TMEM109, SCN2B, MBNL1, CERKL, ETS1, NUP88, CDC6, OPTC, CIP2A, GPATCH4, RIBC2, TP53INP2, QRFPR, DSG4, PRELID1, NTF3, CHAC2, WNT8B, RIMS4, NNAT, CLCN1, KLHL33, LIN52, COL4A1, TPH1, ADCY1, TRIM62, RBFOX1, ZNF185, EGR4, SPRY4, SLC39A3, VIPR2, COL17A1, MVK, SLC7A1, TXNDC9, CHORDC1, TMSB4X, FRMPD3, DYTN, WNT5B, NDNF, KIRREL1, ALDH1B1, EIF5A, KCNMB1, PARD6A, SORBS2, SIRPA, SUSD5, MARK1, AMD1, SLCO3A1, BMP4, MFAP4, HS3ST1, NKAIN3, ADGRL2, SRRM3, MGAT5B, ANKS1B, PLEKHG4B, HPSE, GHRL, CDC25A, INSM1, DOHH, DIPK1C, RTL8B, MUC2, TMEFF2, MB21D2, RBL1, POLA2, SLFN11, CCDC86, TBX15, ABCB8, GMNN, KCNK2, RBM8A, TPBG, NPBWR1, U2AF2, AOC1, HLA-DOA, ANXA2, PGBD5, PCDH9, ATAD3A, FEN1, VSNL1, HMGCR, SAMD5, TRMT9B, TRPA1, DTL, VCAM1, DDAH1, GLT8D2, PPP1R14C, CADM4, NCLN, APOL1, ODC1, HOXA5, MYOG, CCNE1, TEX26, NME1, MYH14, TUBB1, NEK11, ADAMTS18, FAT1, HOXD4, NCOA5, NABP2, CDCA7, IGSF9, CAVIN3, FIZ1, PODN, OR2A7, RGS20, PCSK5, ING2, SEC14L4, PKIA, SLCO1C1, PDZD2, VSTM4, SMYD2, C3orf70, CABLES1, PHEX, UNC5C, HNMT, OLAH, AARD, LMX1A, GNAZ, ST8SIA2, CCNJ, RRH, KIF26B, SPOCK3, EFR3B, TNS3, DPP3, AMPH, SMAP2, PITX1, ADTRP, HECTD2, PCDHA1, HLA-DPA1, RAB7B, RORC, BMPR1B, KCNA2, FAM53A, PCLAF, ASTN1, ACTRT3, GPX3, ALG14, PLA2G3, SRSF2, MSRB1, PDGFC, NEK10, VSIG1, BSN, RRM2, MARCKSL1, SEMA4D, SPSB4, CLEC18A, GPR68, NMI, CNTN6, THSD7B, MYO5A, SNAI2, GALNT16, CHRNA10, DNAJC5B, ISL2, TMEM145, SLC36A1, DMRTA1, ZWINT, MSANTD2, SLC18A1, TENM3, EGFLAM, OLFM3, MAOB, PARP15, PAM, UNC5D, ATP6V1B1, GFRA3, NTN1, SPTA1, OLFML2A, TMEM132B, ITGA8, IGFBP5, TRIP13, ASL, CHST15, BCL6B, HENMT1, TICRR, FSIP1, PSMC3, FOXC1, KCTD14, MLLT11, FBXL22, ZNF407, PLAUR, FAM131B, NUTM2D, SLC38A1, CACNA1C, ROPN1L, NUP210, CDC20B, SLC22A4, FEV, EXOG, BAZ1A, CNTN2, TNFRSF11A, ITGA6, SLC2A6, DUS3L, JPH1, SLC1A2, ALX4, UHRF1, MMP19, PRR19, GINS2, GBE1, RFLNA, LYPD1, TMEM200A, ETV2, XKR5, EMILIN2, RGMA, POLR1G, ULBP3, CAMK2N2, DCN, CXCL12, KCNB2, SLC27A3, MAFB, GALNT8, TNFRSF10D, RUNDC3A, FAM241A, GPR65, CDK2AP2, USP1, DCBLD1, NUCLEOLIN, OR6M1, VEGFC, BRIX1, BAG1, BMAL1, ATF5, ORC1, SLC35E4, STXBP5L, NOVA2, MLLT3, FAM43B, NDN, KCNH5, CHAF1A, RXRG, N4BP3, ANGPTL2, AGAP2, KCNA5, WNK2, GINS3, RMI2, SH2B2, EPHB1, TNF, CSRNP2, SUV39H1, ZFP42, ADAMTS20, MAPK10, VGLL3, CACNB4, FAT2, PCNX3, CCNJL, KRT4, CYP39A1, KRT222, PDE1B, TACR3, JAKMIP2, POLE4, SVIP, RNF150, PODXL2, DOCK9, LCK, FGF9, KRTAP5-9, MCM4, TMEM35A, XKR7, PTX3, NRIP3, MEA1, ATP8B1, DRC1, LRRC20, KLF9, UNG, LRRC49, IGFBPL1, LRRC55, TBC1D16, KLB, SLC38A4, MCM2, HSD17B10, PGLYRP4, TK1, MESD, TMEM132C, NEFH, ECEL1, SFMBT1, PLAC1, ABCG2, NELL2, ADAMTS5, HUNK, PIK3R1, EFHD2, FOXI2, CD8B, ARHGEF7, PLK4, DIRAS3, EPDR1, FZD10, PKD1L1, DCC, CXADR, TFDP1, GRID1, FIGNL2, INAVA, XRCC2, RGL1, CAMK1G, UNC13A, ACAT2, DUSP2, BMAL2, CYSLTR1, PDGFRL, GPR75, PRKCE, RAB27B, SIX1, SLC26A8, GSG1, GNRH2, PON2, DMD, ST6GALNAC5, KLHL41, RASL11B, ITGA4, TDRD6, C19orf81, THOP1, ANO7, PYCR3, CCDC18, PRRX1, RAD51, ARNT2, TIAM1, HBEGF, ELAC1, ACOT1, KCNRG, SLC1A4, CEP126, SLC19A1, IGFN1, FZD1, PFAS, TPBGL, GREB1L, CKMT1A, LRGUK, CLDN5, SMAGP, GREM1, RAB15, SPRED3, H2BC9, DCHS2, PIGW, CRACR2A, LONRF2, NSDHL, TTLL7, HHIPL2, TPM3, ASB16, DGKG, CTNND2, HMGA2, STOX1, TATDN2, RTN4RL2, SYT13, RSPH1, HOXA7, TENM4, EPB41L4B, RDH10, PHF20L1, KCTD17, ANKRD44, LBH, BHLHE41, SLC6A9, CAMKV, MAP1A, PPIP5K2, MTFR2, SPRN, METTL1, NRK, PRDM11, FLT4, IL1RAPL2, LOXL1, ZNF215, CLN6, CTPS1, TMEM26, GRWD1, NOP58, C2CD4B, PDCD1LG2, ADAMTS16, FHOD3, SCD5, ATL1, GPER1, SMOC2, CLGN, TAS1R3, CLEC10A, CDK4, DCLRE1C, WNT10B, IL18, TNFRSF12A, AFF3, GRAP2, RPIA, MMP9, DHFR, MMS22L, TCF4, SOX1, SNX10, ARHGEF26, ADAMTS17, CNTF, BACH2, BZW1, PDSS1, ZNF443, CX3CL1, CHRDL1, CYP51A1, FLRT2, ARPC5L, RELL2, UBE2J1, DPEP1, CNPY4, CCDC87, TLR6, IPCEF1, KIAA1549L, B3GNT5, ARHGAP39, APCDD1, ESM1, HES6, SLC24A2, DOP1B, NES, NTM, HOPX, TOMM40, SPRYD4, MATN3, ADRM1, SMAD1, ZNF300, ARHGAP26, C6orf141, SERPINA5, RIPPLY2, IDI1, ACOT11, KCNN1, HSPA1A, GTF3C6, TGFA, MICAL1, RASSF2, PANK1, MCM7, EGR3, SYT1, SEMA3C, GPR153, HOXA2, ALKBH8, BCL6, FADD, PTPRO, H1-8, TAGLN3, IGFBP2, SCN2A, ZNF233, ZNF469, IGSF8, CAMK2B, SHCBP1, SLC6A17, CENPB, RIC3, ADORA1, DCX, PGM5, SHF, CYP2J2, NOG, FMOD, ITGA1, DRC4, RAB33A, FABP3, ZIC5, MGAT5, PRR22, SYT16, MCM10, LCLAT1, MIPEP, DLGAP3, FOXO3B, KBTBD8, ZNF439, GLP1R, SLC18A3, ZNF883, PLPPR4, HOXB6, KCNJ2, NAP1L2, SERTM2, TREH, SLC7A5, PAX9, BDH1, SARM1, TMEM177, FKRP, NHSL1, SACK1B, DNER, NUTM2E, PNPLA3, ALDOA, ARPP21, ALOX15, BCL2L15, MAPRE2, MAP1LC3C, TM4SF4, MCTS2, CSGALNACT1, HECW2, CRMP1, CADM1, SIM1, STYK1, PRND, FABP7, KIRREL3, FOXD2, ABHD15, RGS12, EFCAB6, GRM2, SCUBE3, NOX4, SERPINB7, LIMCH1, NKAIN1, VGF, DIPK2B, HELLS, TSHZ2, CDH7, KIF24, NIBAN1, SLC25A21, CFAP91, DNAJC30, SAMD9, FBXO41, CLDN1, SLC38A10, GPR85, BEND6, BTNL2, LPAR4, LAMC1, MGAT4C, RPRM, PRTFDC1, ABCE1, SLIT2, HIVEP3, CDCA5, STXBP6, SPTBN2, RASGRF2, BEX5, MCOLN2, NETO1, ENPP1, APOBR, CHST10, CACNA1H, SYNM, XYLB, ADGRL3, QTRT1, NKAIN2, CCDC116, CD163L1, DCDC1, NPAS2, CBLN1, INPP5A, DCLRE1B, ITGB8, SDC2, DNAJA1, RMI1, CREG2, ABI3, PROM1, NUTM2B, FBXL6, PAX5, TMA7, PRKCA, TUBB6, HDDC2, SYT6, PCSK6, UGGT2, RIPPLY3, TUBB2A, C1orf216, QRICH2, CASP12, IGFBP1, TMEM14A, BOP1, STMN4, THY1, MCM6, TAL2, RD3, BCL7C, SRD5A2, MTFP1, TNIP3, POLE, ANKRD13B, MRPL53, AGTR2, DIO3, LRTM3, IMPDH1, EPHX4, SEMA6A, RSPH4A, BEGAIN, RAB39A, UBLCP1, DCAF13, SPTBN5, RAI14, PSAT1, CDC42BPA, PHACTR1, CLBA1, SCN4A, SACS, ULBP1, FAM111B, KCNQ2, GPC3, GNAI1, DACH2, ADAMTSL3, PSMD14, CLIC2, TMED6, COL16A1, OLIG3, TMEM100, HPGD, NXPE2, MLIP, SMC2, CHRNA4, SNTB1, TMEM117, ARHGEF3, ACSL1, COL11A2, DGKD, SPATA2L, ARHGAP10, FLNA, MTSS1, GYG2, C1QTNF3, E2F2, CCDC74A, GPAT3, MAP3K7CL, KMO, KCNQ3, ST18, CCDC3, HCN4, NIP7, RPUSD2, NRN1, FAIM2, SLC5A6, HOXC9, IFIT5, SFXN2, MON1A, EIF4A3, ANGPT1, RHOBTB2, MDGA1, EEF2KMT, VTI1A, LFNG, OTX1, MRPS28, HYDIN, UGGT1, ARMC6, DNAJC10, NUTM2A, AIM2, MSTO1, SKA3, HOXC8, JMJD4, HOXC5, CARD9, CENPX, NOS2, CDH4, DOCK4, STAP1, TBXT, AP5S1, COL14A1, ITPRIPL1, ARVCF, CYCS, ST6GAL2, FABP4, SRGAP3, TTLL11, CNTNAP4, GAP43, GRIK1, LRRC8C, MAP2, PLGLB1, C8orf48, ARID5A, SH2D4A, GSN, KCNA1, ATP8A2, SEL1L3, BMX, GPLD1, NR2F1, TAFA5, SDF2L1, NEUROD4, PEG10, MTUS2, PLK2, DMRTA2, GRM8, HACD2, ZNF799, NEFM, DCAF12L2, NR2F2, CNKSR3, UBR7, MOXD1, ARL9, RHOJ, CHST4, POPDC3, OAS2, TUBB4B, FMN1, BICDL1, IRAK3, FAM174B, KALRN, PTPRG, NPNT, URB2, EXO1, HRH1, TP53I3, WNT1, DTX1, CRABP1, ALDH1L2, NOX3, CTXN1, GPT2, SCN8A, FOXL2, HOXA10, SOBP, SPDYE2B, TSPAN7, A2M, DLL1, SIX2, CMTM2, BRCC3, SCAMP5, LRFN2, DIAPH3, TREX2, DOLK, GMPPB, PC, STOX2, CUX2, SHROOM3, RASSF9, LRRN3, MINPP1, LSAMP, INKA1, SAMD9L, APLN, TIMP4, HYOU1, REP15, SAMD15, CDON, EDN3, GUCY1A2, MYO1E, LAYN, ZKSCAN7, DNAJC12, COL9A1, PON3, ZNF575, UQCC4, KBTBD11, SLC25A22, TEX15, CTTNBP2, MAP1B, MAP6, FANCA, MYOM2, SCN3B, EPHA7, PPAN, C1QTNF2, EYA4, PPM1E, DCAF12L1, PCDHAC1, STX4, NAALAD2, RRS1, PCSK1, SYT14, NTN3, LRRCC1, SYT9, RANBP1, CATSPER1, FKBP1A, ASCL1, PLAT, DYDC2, ACKR2, ACTB, SERPINB8, YRDC, PRR15, UGDH, RP1, FAM180B, CDCA7L, COLEC10, HOXA4, BLM, NTNG2, SUV39H2, CLMN, IL21R, SPC25, CCDC182, GBP1, CENPK, PRL, ZNF860, AMER1, RAD54L, MFSD2A, CADM2, SCARA3, BASP1, RAPH1, MAPK8IP2, SLA, PLXNA4, MAP7D2, OXGR1, MPZL3, TP73, SLC24A3, TOE1, DPCD, GLRX2, ABTB3, UCHL1, S1PR5, HOXD9, SRRM4, SERP2, CCNYL1, APOLD1, PREX2, TMEM43, HK2, ST8SIA3, RAB3C, MAML2, ATPSCKMT, CDX2, PABPC1L2A, SFRP2, TRIM9, ITGA2, LIPA, CMKLR2, C8orf34, FKBP1C, SGMS2, CYB5R4, PKIG, DNAH3, ANKRD35, DCLK1, NEGR1, SEC11C, CYP2C8, SLC10A4, POLR3B, IL12A, GRIA2, RHOH, HOXA9, IL1RAP, P2RY1, TBX1, OTULINL, ENHO, RECQL4, SACK1H, SNAP25, CCDC184, NCAPH2, PRSS35, SEMA5A, E2F7, ISG20L2, PHRF1, LIAT1, TTC21B, ULBP2, MAP3K14, CACNA1D, S100A11, CCDC157, SDC1, CATSPERQ, CSF2RB, CPVL, PLEK2, FOXD3, UBXN2B, MDH1B, TUBA4A, ADGRL4, PRMT6, LRRC4, TSHZ1, ADAM23, DCSTAMP, CFL1, DLGAP2, NPFFR2, C1orf53, QPCTL, NEFL, LPAR1, HNRNPM, MBD3, FZD9, PNMA3, MANSC1, SCGB3A1, HLCS, HSPA5, SCHIP1, ITGA3, LRIG1, MMP10, SLITRK1, EMP2, KCTD8, ARHGAP20, ZNF239, CD276, CHAC1, AMH, GNAS, HNRNPU, ACSS1, CREM, GINS1, CALHM4, SYNJ2, LCMT2, ROBO1, ADCY5, EFCC1, TTC9, SIGLEC9, DUSP23, TNFRSF19, STARD13, BNC2, GINS4, FGFRL1, KIAA0825, CD274, FBXO4, CCDC136, VIT, PAQR4, SLC38A12, KLHL1, EDNRA, NUP62, POMP, ADPRHL1, KCNC1, WFS1, SLC45A1, NECTIN1, ADCYAP1R1, CARD8, HPS6, CD93, FUS, DOCK5, ZNF319, JAM3, C1orf198, OXCT2, CCDC142, DRC11, LYVE1, LRRIQ1, RIMS1, STC1, MYBL1, DPYSL4, XKR4, FASN, PXMP2, FNDC1, POGLUT3, HOXA6, STEAP1B, TUBA1A, CDO1, EBF3, PSMC3IP, HROB, LIMD1, TMEM74, SRM, CHRDL2, OLFML3, BMP1, HPDL, TNFSF10, PCP4, SOX9, DDX11, CORO1A, SHISA6, FRZB, CDK2AP1, TRPC3, MMP16, EMCN, HOGA1, PDPK1, PLCH1, PHYHIPL, PSEN2, TMEM255B, TEDC2, CYP19A1, POLR3H, ALOX5AP, PLXNB1, SFXN5, RERG, GADD45G, SIM2, PCDH17, PAMR1, PER2, TUBA1B, ARC, COLGALT2, RIC8B, MFSD1, ADAMTSL1, COL5A3, TOMM5, TMEM154, BYSL, GPRIN1, SV2C, ARHGEF37, TMEM89, GPC1, IL4R, TRIM2, CLIC5, ZIC2, CPM, HOXB9, RIN3, TEDC1, NPC1L1, LANCL2, ARPC5, DISP3, BANK1, SUSD4, RIMBP2, SPMAP2L, ARHGEF40, MEGF9, PXDC1, EIF5AL1, DDIAS, FGF7, ESPL1, GDPD2, ADAMTS6, H2AX, MSH2, WWTR1, FOXP2, PDE7B, NRP1, OSBPL6, ZFP69B, BORCS7, SORCS1, PEX5L, TSPAN2, ANGPT2, HEY1, CCNE2, TMEM131L, SMOC1, XIRP1, HYLS1, PAX3, PRPS2, FAM107B, C6orf118, MMP1, CNTN5, CYP4V2, GABRQ, OLFML1, FBN3, NIM1K, ATP10A, TMSB15A, ESCO2, RELT, SHISA2, CHST7, APBA1, GAPT, DNAH9, CAPN6, RSPO1, FCMR, THSD4, CILP, KIAA0408, EYA2, KIAA1217, CCN1, UBE2N, CPXM1, SCN3A, TPSG1, VAX1, NEXMIF, MAGI2, TFAP2B, MAGI1, SGCE, ZNF48, FAM124A, PPRC1, CXCR4, MANEAL, STAMBPL1, CD83, MRPL1, NCAM1, SLC35D3, CYTL1, GLIPR2, HSPH1, POLR2J3, ZMPSTE24, ZFHX4, COL21A1, BEND3, CDH20, GIMAP6, TUBB3, LYSMD2, ZBTB16, CXCR2, MEGF10, IL17RE, PDLIM4, NFKB1, CENPI, ALYREF, DYNC2H1, KASH5, TEX261, ADM, H2AC20, CHPF2, PCNA, NPTX2, EMC10, PSMD1, EFNB2, SHISAL1, KCNJ15, LILRB3, MEX3D, CHRNA1, C16orf89, DCLK2, GMDS, SGPP2, SNTG1, CA2, RIMKLA, STEAP1, GNGT2, HMOX2, B3GALT5, ARSJ, FAXC, KLRG1, SPRED2, NALF2, COL15A1, GEN1, GLYATL2, GPX8, DNAAF4, LIMS1, FANCB, MAMLD1, ADAM33, MYF5, PIK3CG, DOCK8, MEOX2, ADAMTS8, SVEP1, TONSL, HIRA, PTPRN2, KCNG2, ZNF235, DOCK10, LHX2, HAT1, MTG1, NPAP1, DNAAF11, KCNN2, CRACDL, CORO2B, FGD3, CTSC, H2AC8, HHIPL1, POLR2J2, NKX6-1, CADPS, FOSL2, PHLDB1, ACTN3, ZNF608, LGI1, BRCA1, CKMT1B, SPDYE2, PCDHA12, CAMK4, CATSPERE, IGSF10, DBNL, ZNF771, S100B, SMARCA2, PDGFD, HTR1B, INA, EGR2, WDR76, WFDC1, KCNMA1, HIP1R, HCFC1, SRF, REX1BD, MEDAG, CHGA, CLDN2, ST8SIA4, TLN2, AFF2, FER1L6, AIF1, DBI, MXRA5, CFAP119, HOXB8, G6PD, SYNE2, TBX18, CFAP100, GALNT18, E2F8, TRIL, SOX17, PRSS51, DLX1, INHBB, CENPO, RRP15, MYF6, TSNAXIP1, AXIN2, PRSS23, ABCC8, ABCG5, PCDH18, HOXB7, SCN9A, NCEH1, MAGED4, RTL6, EIF4G1, FAM181B, CNIH2, GCAT, GPR183, TMEM72, C11orf87, CENPVL2, SLC25A53, OPN3, KREMEN2, PGP, KCNK10, UNCX, ATP1A2, PID1, SPAG6, TMEM158, IL12RB2, CHRND, ZNF365, LRRC73, EBNA1BP2, IGSF5, PSMD12, FHL2, APBA2, S100A3, TCEAL7, RSPO4, SPATA31C2, ENTPD7, RGMB, MED22, CHRM5, KCNIP1, PDF, CASP8, SLC41A1, PKM, LMX1B, MGLL, GPR4, SLFN12, PCDHB2, PLAC8L1, RFC3, RIMBP3, CCDC91, UTP11, DLK2, YWHAB, GK, TSPAN5, SCG2, TRA2B, SPAG17, IRX2, SLC8A3, NCALD, RBM14, RIOX1, P2RY11, ARHGEF5, CDC42EP2, SH3BGRL3, IL20RB, ERCC6L, RAPGEF4, POP1, CASS4, SLC29A4, HGFAC, RCAN1, PCDHGC4, DMRT2, GFRA2, CHRNA5, HOXD3, PLP1, RALA, RBM3, COL6A3, GSTM5, RORB, GRIP1, NANS, SGCD, PCDH11X, TMT1B, RAB36, ADRA2A, PRDM1, SKP2, TFAP4, SIVA1, AKAP5, TCEAL3, SDK2, SPHK2, LUM, APOD, GLCE, PTCH1, BRI3BP, RPP40, B3GALT6, TFRC, STAG1, MSRA, NRGN, BMP3, LAT2, KLHL29, COL12A1, PRRT4, SOX6, VAV3, LUZP2, RNFT1, TBCB, TRIB3, EGFL6, ECM1, MCM5, CFAP54, CD248, LAMP5, ARMC3, SH3GL2, WDR17, ZNF112, KITLG, C5, ABCA9, NCAPH, SPDYE6, POLE3, LIPT2, PMVK, RUNDC3B, DHCR24, ASF1B, AUTS2, ZNF668, CHN2, PABPC1L, TNNC1, ZNF366, CD74, PRPF19, OSBPL5, DERL3, PCOLCE, ST8SIA5, GIMAP1, GDF10, DPYSL2, MYBBP1A, CASP7, BDKRB2, ATP9A, CHST8, KIAA0319, AOPEP, PPP2R2C, EFNA5, NOP56, ETS2, PIH1D2, PIK3R5, NR4A1, DYNC2I2, SEMA3D, SLC2A1, ELAVL3, PCDHGC3, RRP1, TMEM204, TMEM151B, OSBPL10, CA12, FOXB1, TAF1A, SH3TC2, SFRP1, MYCN, TANGO6, HOXD8, IRS1, CALM1, NABP1, CLEC14A, ABCG1, STS, CRYBB2, EPOP, TTC39C, VCAN, TMEM233, SRARP, SNRNP25, TPO, CSRNP3, DBNDD1, AGMAT, LRRC45, PDIA4, CHST2, APLNR, TLR3, SCG5, IMP3, POP7, DNAH11, ARK2C, DENND6B, GALNT1, ARID5B, CAPN9, CACNA1A, BRIP1, PSMD11, SH3KBP1, PDGFA, SMIM10L2B, NRCAM, LBHD1, GSDME, TMEM119, MELK, SCUBE2, HOXC6, TMEM201, MPV17L2, UTP20, BICC1, ZFP36L2, TMEM200C, NAT2, BMP7, GABRR1, ACSL5, CBX2, COL25A1, SPDL1, ZNF710, INSYN1, CFAP90, MCM9, MTUS1, CCN2, INPP4B, LMNB1, FYRD1, SRSF7, OAF, RGS7, SPATA33, DDR2, OPRD1, E2F1, UCN2, C11orf16, CLSPN, LRP1B, BCHE, TRPM3, CDCA4, UBTD1, GRB10, CFAP157, CENPVL3, TXNDC17, SH2D3C, SCN1A, NEUROG2, S1PR3, CHEK1, COL3A1, IL31RA, CD69, HDX, DNAH5, CFAP44, AP4S1, PIK3AP1, GON7, PCDHAC2, MYO1B, ADAMTS1, SWSAP1, TCN2, DKK2, CCDC85A, ATAD3B, P2RX3, MAPK8IP1, PSMC4, UFSP1, MME, HOXC4, PPP1R9A, HNRNPAB, PCNX2, MEOX1, CASP8AP2, CRELD2, NAP1L3, HCLS1, NXPH2, RFX8, PUS1, APOL4, MAST4, ATAD2, ISM1, KLF12, EMP1, DDIT4L, TP53I11, ZNF648, HMCN1, TTYH1, CACNA2D4, SLC27A4, B3GLCT, ARSI, MNS1, DSEL, NBL1, TNFRSF18, PSD3, KIFC1, YBX1, LDHA, AKAP6, FARSB, TGFBR2, THBS1, MYL1, LRP3, UGT3A2, BRCA2, EZH2, LPL, GIMAP4, PAK5, LMTK1, NXPH4, FAM149A, TXLNB, RSPO3, SYNE3, CHAF1B, DGCR8, SETBP1, KIF6, MAFF, ACRV1, LMNB2, NAV3, GIMAP5, AIRE, KRT80, PIGH, ADCY3, HARBI1, COL4A2, NECAB2, GPA33, RTKN2, SCFD2, SHC4, HSD17B7, EGLN1, CHRNA9, ORAI2, CCDC177, GDAP1, CALHM5, FGF12, LTV1, SLC1A6, GLIS3, ZNF513, LHFPL6, ITGAX, DNLZ, CTHRC1, BORCS8, KCNN3, DAGLA, STUM, ZFHX2, FRMD3, GPM6B, FAM50B, COL2A1, CHGB, PGLYRP3, KATNB1, TWIST1, CBS, VEPH1, GALNS, SOX11, GRIA3, PRR29, KCNE3, EGR1, GPR3, AHR, PCDHA11, ABCC9, CDX1, FOXD1, ARX, MMP25, CHSY3, KCNH1, PUM3, GALNT3, SPHK1, EFEMP1, CALN1, HSP90AA1, RADX, DLL4, CDC45, ARHGEF28, SEMA6D, BCLAF1, SHLD3, BTNL9, MYLK2, MDGA2, POU3F2, CD200, PAFAH1B3, KIF15, NRARP, EMX2, WDR62, ZWILCH, NLGN4X, FAM151A, TRIB1, SPDYE3, STMN2, DUSP6, GABRG3, HTR7, GNG4, JOSD2, MICOS10, GLYATL1, GPR155, PLPP3
Column: mmc2.xlsx-ST1B-hgnc_symbol

Paper: PMC12546991 (part 2 of 6)
